Paper: PMC11787193 (part 8 of 11)
Gene lists read by software from the paper's tables and supplementary files (Rummagene). Names were converted to human gene symbols, whatever the organism studied; row order is not kept.

Column: 441_2024_3933_MOESM1_ESM.xlsx-LVSC_RPL30_C5-Genes
Genes (2188): AAK1, ABCE1, ABHD17A, ABI1, ACADM, ACAP2, ACAT1, ACAT2, ACBD3, ACBD6, ACIN1, ACKR3, ACLY, ACOT13, ACOX1, ACP4, ACSL4, ACTA2, ACTB, ACTG1, ACTG2, ACTN1, ACTN4, ACTR10, ACTR2, ACTR3, ACYP1, ADAM12, ADAM19, ADAM9, ADD1, ADH5, ADI1, ADM, ADRM1, AEBP1, AEBP2, AFAP1, AFF4, AGFG1, AGPS, AGTR1, AHR, AHSA1, AIMP1, AK4, AKAP12, AKAP9, ALAS1, ALCAM, ALDOA, ALKAL1, ALYREF, AMOTL2, ANAPC13, ANAPC15, ANKFY1, ANKHD1, ANKRD1, ANKRD12, ANKRD13A, ANKRD17, ANKRD39, ANO6, ANTKMT, ANTXR1, ANTXR2, ANXA1, ANXA2, ANXA4, ANXA5, ANXA6, ANXA7, AOPEP, AP1S1, AP1S2, AP2B1, AP2M1, AP2S1, AP3B1, AP3D1, AP3S1, APBB3, APC, APH1A, APIP, APLP2, APOOL, APP, APPL1, APRT, ARCN1, ARF1, ARF4, ARF5, ARF6, ARFGAP3, ARFIP1, ARGLU1, ARHGAP1, ARHGAP10, ARHGAP21, ARHGAP28, ARHGAP29, ARHGAP31, ARHGAP42, ARHGAP5, ARHGDIA, ARHGEF2, ARID1B, ARID4A, ARID4B, ARID5B, ARL1, ARL3, ARL6IP5, ARL8B, ARMC1, ARMC10, ARNT, ARPC1B, ARPC2, ARPC3, ARPC4, ARPC5, ARPC5L, ASCC3, ASH1L, ASPDH, ASPH, ASPN, ASRGL1, ATF3, ATF4, ATF6, ATG3, ATL3, ATP1B1, ATP2A2, ATP2B4, ATP5F1A, ATP5F1C, ATP5F1D, ATP5IF1, ATP5MC1, ATP5MC2, ATP5MC3, ATP5ME, ATP5MG, ATP5MK, ATP5PB, ATP5PF, ATP5PO, ATP6AP2, ATP6V0B, ATP6V1E1, ATP6V1F, ATP6V1G1, ATRX, ATXN10, ATXN2, AURKAIP1, AXL, B2M, B3GNT2, BACH1, BAD, BAG1, BAZ1A, BBX, BCAP29, BCAS4, BCAT1, BCAT2, BCCIP, BCKDK, BCL10, BCL2L13, BCL7C, BCLAF1, BECN1, BET1, BGN, BHLHE40, BICC1, BIRC2, BLTP3B, BLVRB, BMPR2, BNIP3, BNIP3L, BOD1L1, BOK, BPNT2, BPTF, BRD2, BRD4, BRD7, BRD9, BRI3, BRWD1, BST2, BTBD7, BTF3, BTF3L4, BTG3, BUD23, BUD31, BZW1, BZW2, C11orf58, C12orf57, C15orf40, C18orf21, C19orf53, C1QBP, C1QTNF1, C1orf122, C1orf198, C1orf21, C21orf91, C3orf38, C5orf24, C6orf62, C9orf78, CACYBP, CALCOCO2, CALD1, CALHM5, CALM1, CALM3, CALR, CALU, CAMK2D, CAMSAP2, CAMTA2, CANX, CAP1, CAPG, CAPN2, CAPNS1, CAPRIN1, CAPZA1, CAPZA2, CAPZB, CARHSP1, CASP3, CASP6, CAST, CAV2, CAVIN1, CAVIN3, CBLB, CBX3, CBX5, CCAR1, CCDC112, CCDC124, CCDC142, CCDC25, CCDC34, CCDC50, CCDC59, CCDC6, CCDC80, CCDC88A, CCDC9, CCDC90B, CCL2, CCN1, CCN2, CCN3, CCND1, CCND2, CCND3, CCNG1, CCNI, CCNL1, CCNL2, CCNY, CCPG1, CCSER2, CCT3, CCT4, CCT5, CCT6A, CCT7, CCT8, CD151, CD164, CD2AP, CD44, CD47, CD63, CD79A, CD81, CD9, CDC34, CDC37, CDC42, CDC42BPA, CDC42EP3, CDC42EP5, CDC50A, CDC5L, CDH11, CDH2, CDK2AP1, CDK6, CDKN1A, CDV3, CEBPB, CEP170, CERCAM, CERS2, CETN3, CFAP298-TCP10L, CFAP69, CFDP1, CFL1, CFL2, CGGBP1, CHCHD1, CHD1, CHD3, CHD9, CHIC2, CHID1, CHLSN, CHMP2A, CHMP4B, CHRAC1, CHRDL1, CHRNB1, CHSY1, CIAO2B, CIB1, CIRSR, CISD2, CISD3, CITED2, CLDN1, CLDND1, CLEC14A, CLIC4, CLINT1, CLIP1, CLTA, CLTB, CLTC, CLU, CMAS, CMC1, CMPK1, CNBP, CNEP1R1, CNIH1, CNIH4, CNN1, CNN2, CNN3, CNOT4, CNOT7, COL12A1, COL14A1, COL15A1, COL1A1, COL1A2, COL3A1, COL4A2, COL5A1, COL5A2, COL6A1, COL8A1, COLGALT1, COPA, COPB1, COPB2, COPG1, COPS2, COPS3, COPS6, COPZ2, CORO1B, CORO1C, COX4I1, COX4I2, COX5A, COX5B, COX6A1, COX7A1, COX7A2, COX7A2L, COX7B, COX7C, COX8A, COXFA4, CPEB2, CPEB4, CPNE1, CPNE3, CREB3, CREB3L1, CREB3L2, CREG1, CRIM1, CRK, CRLF1, CRLS1, CRTAP, CRYAB, CS, CSDE1, CSNK1A1, CSNK1D, CSNK1G2, CSNK2A2, CSRP1, CSRP2, CST3, CSTB, CTBP1, CTDNEP1, CTDSP2, CTNNA1, CTNNB1, CTNND1, CTSA, CTSB, CTSC, CTSD, CTSF, CTSH, CTSV, CTTN, CUEDC2, CUL1, CUL3, CUTA, CUX1, CWC15, CXCL2, CXXC5, CYB5A, CYBA, CYBRD1, CYC1, CYCS, CYP1B1, CYP20A1, CYP51A1, CYTH2, CZIB, DAB2, DAG1, DAPK3, DARS1, DAZAP1, DBI, DBN1, DBNDD2, DCAF7, DCBLD2, DCN, DCTN2, DCTN3, DCUN1D5, DCXR, DDAH1, DDAH2, DDIT4, DDOST, DDX17, DDX21, DDX24, DDX3X, DDX46, DDX5, DDX6, DEAF1, DEGS1, DEK, DENND2B, DENND2C, DENR, DERL1, DERL2, DES, DHX29, DHX36, DHX9, DIABLO, DIAPH2, DICER1, DIP2B, DKK3, DLD, DLGAP4, DNAJA1, DNAJA2, DNAJB4, DNAJB6, DNAJC1, DNAJC10, DNAJC5, DNAJC7, DNAJC8, DNASE1L1, DNTTIP2, DPM1, DPY30, DPYSL2, DPYSL3, DRAP1, DSC2, DST, DSTN, DTD1, DUSP1, DUT, DYNC1I2, DYNC1LI1, DYNC1LI2, DYNLL1, DYNLL2, DYNLT1, DYNLT3, ECHS1, ECM1, ECM2, EEA1, EEF1A1, EEF1B2, EEF1D, EEF1G, EEF2, EFEMP2, EFR3A, EGR1, EHBP1L1, EIF1, EIF1AX, EIF1B, EIF2A, EIF2AK2, EIF2AK4, EIF2S2, EIF3A, EIF3D, EIF3E, EIF3F, EIF3G, EIF3H, EIF3I, EIF3J, EIF3L, EIF3M, EIF4A1, EIF4A2, EIF4A3, EIF4B, EIF4E, EIF4EBP1, EIF4G2, EIF4G3, EIF4H, EIF5B, ELAVL1, ELF1, ELF2, ELK3, ELOB, ELOC, ELOVL6, EMC3, EMC7, EMG1, EMILIN1, EMILIN2, EML4, EMP1, EMP3, ENAH, ENDOV, ENG, ENHO, ENO1, ENSA, ENY2, EP300, EPAS1, EPB41L2, EPDR1, EPRS1, EPS15, EPS8, ERBB3, ERBIN, ERG28, ERGIC2, ERGIC3, ERH, ERLEC1, ERO1A, ERP44, ESD, ESM1, ESYT2, ETF1, ETFA, ETNK1, ETS1, ETV1, EVA1B, EVI5, EXOC1, EXOC5, EXT1, EZR, F3, FAABTP, FABP3, FADS3, FAM111A, FAM114A1, FAM114A2, FAM13C, FAM162A, FAM168B, FAM177A1, FAM204A, FAM32A, FAM3A, FAM3C, FAM76A, FAM89B, FARP1, FASN, FBL, FBLIM1, FBN1, FBXL20, FBXL3, FBXL5, FBXO11, FBXO22, FBXO30, FBXO32, FBXO39, FBXO9, FBXW11, FCGRT, FDFT1, FDPS, FDX1, FER, FERMT2, FGF2, FHL1, FHL2, FHL3, FIBP, FILIP1L, FKBP10, FKBP14, FKBP2, FKBP3, FKBP8, FKBP9, FLAD1, FLII, FLNA, FLNB, FLNC, FLOT1, FMOD, FN1, FNBP1, FNDC3A, FNDC3B, FNTA, FOLR2, FOS, FOXP1, FOXS1, FRZB, FSTL1, FSTL3, FTL, FUBP1, FUNDC1, FUNDC2, FXR1, FYN, FYTTD1, G3BP1, G3BP2, G6PD, GADD45A, GADD45B, GADD45G, GALK1, GALK2, GALNT1, GAMT, GARIN5A, GARS1, GAS6, GATD1, GBE1, GCC2, GDI2, GET3, GFUS, GGCX, GGH, GGNBP2, GHITM, GINM1, GJA1, GJC1, GLG1, GLIPR1, GLIPR2, GLMP, GLRX3, GLS, GLT8D1, GLUD1, GNAI1, GNAI2, GNAI3, GNB1, GNB2, GNG10, GNPDA2, GNS, GOLGA7, GOLGB1, GOLIM4, GOLM2, GOLT1B, GORASP2, GPBP1, GPI, GPS2, GPX1, GPX4, GPX8, GRB2, GRN, GRSF1, GSK3B, GSN, GSPT1, GSTM3, GSTO1, GTF2B, GTF2E2, GTF2H5, GTF2I, GYG1, H2AJ, H2AZ1, H3-3A, HACD1, HACD2, HACD4, HADHA, HADHB, HBP1, HBQ1, HBS1L, HDAC2, HDAC7, HDGF, HDGFL3, HEBP1, HECTD1, HERC6, HERPUD1, HERPUD2, HES1, HEY2, HIF1A, HIGD1A, HIGD2A, HINT1, HK1, HM13, HMG20B, HMGB2, HMGCS1, HMGN3, HNRNPA1, HNRNPA2B1, HNRNPD, HNRNPDL, HNRNPH1, HNRNPH3, HNRNPK, HNRNPLL, HNRNPM, HNRNPR, HNRNPU, HOOK3, HP1BP3, HPS5, HRAS, HSBP1, HSD11B1L, HSD17B10, HSD17B4, HSD3B7, HSP90AB1, HSP90B1, HSPA4, HSPA5, HSPA8, HSPB1, HSPB6, HSPD1, HSPE1, HSPG2, HTRA1, HYCC1, HYPK, IAH1, IARS1, IBTK, ICAM1, ID2, ID3, ID4, IDH1, IDH2, IDI1, IER3, IER5, IFI30, IFI44L, IFIH1, IFIT1, IFIT5, IFITM3, IFNAR1, IFNGR2, IFT20, IGF2BP2, IGFBP2, IGFBP4, IGFBP7, IK, IKBIP, IL11, IL6ST, ILF2, ILK, ILKAP, IMMP1L, INHBA, INPPL1, INSIG1, IPO4, IPO5, IPO7, IQGAP1, IRAG1, IRF3, ISCU, ISG15, ISLR, ISM1, ITFG1, ITGA1, ITGA2B, ITGA5, ITGA8, ITGAV, ITGB1, ITM2B, ITM2C, ITPR1, ITSN1, IVNS1ABP, JAG1, JAK1, JDP2, JMJD1C, JPT1, KANK2, KARS1, KCMF1, KCNAB3, KCTD10, KDELR2, KDELR3, KDM1A, KDM5B, KGD4, KIAA0930, KIF1B, KIF1C, KIF2A, KIF5B, KIFAP3, KIN, KLF10, KLF3, KLF4, KLF6, KLF7, KLHDC2, KLHL24, KMT2E, KPNA4, KPNB1, KRAS, KRCC1, KRTCAP2, KTN1, LAMA4, LAMB1, LAMC1, LAMP1, LAMP2, LAMTOR1, LAMTOR2, LAMTOR3, LAMTOR5, LAP3, LAPTM4A, LARP1, LARS1, LASP1, LATS2, LDB1, LDLR, LENG8, LEPROT, LEPROTL1, LGALS1, LGALS3, LGALS3BP, LGMN, LHFPL6, LIMA1, LIMCH1, LIMS2, LIN7C, LITAF, LMAN1, LMAN2, LMNA, LMO7, LMOD1, LOX, LOXL1, LOXL2, LRCH3, LRP10, LRPAP1, LRRFIP1, LRRFIP2, LSAMP, LSM14A, LSM7, LSM8, LTBP1, LTBP2, LUC7L3, LUM, LUZP1, LXN, LY96, M6PR, MACF1, MACROH2A1, MAGED1, MAGOH, MAGT1, MANF, MAP1A, MAP1B, MAP1LC3A, MAP1LC3B, MAP2K2, MAP2K3, MAP3K8, MAP4, MAP4K3, MAP4K4, MAP4K5, MAP7D1, MAPK1, MAPK12, MAPK1IP1L, MAPK6, MAPKAP1, MAPKAPK2, MAPRE1, MAPRE2, MARCHF6, MARCHF7, MARCKS, MAT2A, MAT2B, MAX, MBD2, MBNL1, MCCC1, MCRIP1, MCUB, MDH1, MDH2, MDM2, MEA1, MED1, MED13L, MED31, MED4, MEF2A, MESD, MESP2, METAP2, METTL9, MEX3D, MFAP1, MFAP4, MFAP5, MFF, MFGE8, MFRP, MFSD12, MGAT4A, MGMT, MGP, MGST1, MGST3, MIB1, MICOS13, MICU2, MIEN1, MIER1, MIF, MIMS2, MISP3, MKKS, MLF2, MMADHC, MMD, MMP14, MMP2, MMP23B, MOB1A, MOB4, MOCS2, MORC2, MORF4L1, MORF4L2, MORN2, MPC2, MPDZ, MPHOSPH8, MRC2, MRPL11, MRPL13, MRPL17, MRPL2, MRPL20, MRPL22, MRPL24, MRPL3, MRPL33, MRPL37, MRPL38, MRPL40, MRPL43, MRPL52, MRPL55, MRPL57, MRPS10, MRPS12, MRPS15, MRPS18B, MRPS18C, MRPS21, MRPS26, MRPS7, MSL3, MSMO1, MSN, MSRB1, MSRB3, MT-ATP6, MT-CO1, MT-CO2, MT-CO3, MT-CYB, MT-ND1, MT-ND2, MT-ND3, MT-ND4, MT-ND5, MT-ND6, MTCH1, MTDH, MTERF3, MTURN, MVB12A, MVD, MVP, MX1, MX2, MXD4, MXRA8, MYBL1, MYBPH, MYCBP2, MYDGF, MYH11, MYL12A, MYL6, MYL9, MYLK, MYO1C, MYO1D, MYO1E, MYO5A, MYOF, N4BP1, NAA20, NAB1, NABP2, NAGK, NAMPT, NANS, NAP1L1, NAP1L4, NARS1, NAV3, NAXE, NBR1, NCK1, NCKAP1, NCOR2, NDFIP1, NDFIP2, NDUFA1, NDUFA10, NDUFA11, NDUFA13, NDUFA2, NDUFA5, NDUFA8, NDUFA9, NDUFAB1, NDUFB10, NDUFB2, NDUFB3, NDUFB4, NDUFB6, NDUFB7, NDUFB8, NDUFB9, NDUFC2, NDUFS2, NDUFS3, NDUFS4, NDUFS5, NDUFV1, NDUFV2, NECTIN3, NEDD1, NEDD8, NEDD9, NEK7, NELFE, NENF, NET1, NEXN, NF1, NFE2L2, NFIC, NFIL3, NFIX, NFKBIA, NFKBIB, NFKBIZ, NFU1, NIBAN1, NIN, NINL, NIPA2, NIPBL, NIPSNAP3A, NKTR, NME1, NME2, NOL4L, NOL7, NONO, NOP10, NOP53, NOP58, NOTCH2, NOVA1, NPC2, NPEPPS, NPM1, NPTN, NPY, NQO2, NR2F1, NR2F2, NR3C1, NRAS, NRBP1, NRG1, NRP2, NSA2, NSMCE1, NT5C2, NTAN1, NUAK1, NUB1, NUCKS1, NUCLEOLIN, NUDC, NUDT21, NUDT3, NUFIP2, NUMA1, NUP50, NUPR1, NUTF2, OAS2, OAZ1, OAZ2, OGA, OLA1, OPTN, OSBPL8, OSBPL9, OSTC, OSTF1, OSTM1, OTUB1, OXA1L, OXR1, P3H1, P4HA1, P4HA2, P4HB, PABPN1, PAFAH1B1, PAIP1, PAIP2, PAK2, PALLD, PALM2AKAP2, PAPOLA, PAPSS1, PAQR9, PARK7, PARP8, PARVA, PAWR, PBDC1, PBRM1, PCBD1, PCBP1, PCBP2, PCDH17, PCDH18, PCGF3, PCGF5, PCM1, PCMT1, PCMTD1, PCNP, PCOLCE, PCP4L1, PCSK1N, PCYT1A, PDAP1, PDCD10, PDCD5, PDCD6, PDE1A, PDHA1, PDIA3, PDIA4, PDIA6, PDK1, PDLIM1, PDLIM5, PDLIM7, PEA15, PEDS1, PEF1, PEG10, PELO, PFDN1, PFDN2, PFDN4, PFDN6, PFKL, PFN1, PFN2, PGAM1, PGAP2, PGD, PGK1, PGLS, PGP, PHB1, PHC2, PHF11, PHF20L1, PHF3, PHF5A, PHF6, PHGDH, PHLDA2, PHLDB1, PHLDB2, PHTF2, PI4K2B, PICALM, PIGC, PIM1, PITPNB, PJA2, PKDCC, PKIA, PKN2, PLA2G4A, PLAC9, PLAU, PLAUR, PLCB1, PLEC, PLEKHA3, PLEKHF1, PLEKHO1, PLK2, PLOD1, PLOD2, PLOD3, PLP2, PLPP1, PLS3, PLSCR1, PLSCR3, PLXDC2, PMAIP1, PMEPA1, PML, PNISR, PNN, PNO1, PNRC1, PNRC2, POLB, POLE4, POLR1D, POLR1F, POLR2D, POLR2E, POLR2F, POLR2G, POLR2I, POMP, PON2, POP7, POSTN, PPA1, PPHLN1, PPIB, PPIC, PPIG, PPOX, PPP1CA, PPP1CB, PPP1CC, PPP1R12A, PPP1R14B, PPP1R15A, PPP1R18, PPP1R21, PPP1R35, PPP2CA, PPP2CB, PPP2R1A, PPP2R3C, PPP2R5E, PPP3CA, PPP3CB, PPP4C, PPP4R2, PPP4R3A, PPP4R3B, PRDX1, PRDX2, PRDX3, PRDX4, PRDX5, PRELP, PRICKLE2, PRKAR1A, PRKAR2B, PRKCI, PRKCSH, PRMT1, PROS1, PRP4K, PRPF40A, PRPF6, PRR13, PRRC1, PRRC2A, PRRC2C, PRRX1, PRRX2, PRXL2A, PSAP, PSAT1, PSMA1, PSMA3, PSMA4, PSMA5, PSMA6, PSMA7, PSMB1, PSMB2, PSMB4, PSMB7, PSMB8, PSMC3, PSMC5, PSMC6, PSMD1, PSMD13, PSMD14, PSMD2, PSMD4, PSMD7, PSMD8, PSME1, PSME2, PSMG4, PSPH, PTBP1, PTBP3, PTGES, PTGES3, PTGIS, PTGR3, PTGS2, PTOV1, PTP4A1, PTP4A2, PTPA, PTPN11, PTPN12, PTPN13, PTPN18, PTPRF, PTTG1IP, PUF60, PUM1, PUM2, PXK, PYCR1, PYGL, QARS1, QKI, QRICH1, R3HDM1, RAB10, RAB11A, RAB11B, RAB18, RAB1A, RAB1B, RAB31, RAB34, RAB3GAP2, RAB40B, RAB5A, RAB5C, RAB6A, RAB7A, RABAC1, RABEP1, RAC1, RAC3, RACK1, RAD21, RAD23A, RAD23B, RAI14, RALA, RALBP1, RALY, RAMP1, RANBP1, RANBP2, RAP1A, RAP1B, RARA, RARRES1, RARRES2, RASA1, RASA3, RASAL2, RASSF1, RASSF3, RASSF8, RB1CC1, RBBP7, RBFOX2, RBM14, RBM25, RBM39, RBM42, RBM5, RBM8A, RBMS1, RBMS2, RBMS3, RBPJ, RBPMS, RBX1, RCAN2, RCN2, RDX, REEP3, REEP5, RELA, REM1, RER1, REST, REX1BD, REXO2, RFESD, RFK, RFNG, RHBDF1, RHEB, RHOA, RHOB, RHOD, RHOQ, RIDA, RIOK3, RLBP1, RNASE4, RND3, RNF10, RNF11, RNF13, RNF146, RNF181, RNF19A, RNF19B, RNF7, RNFT1, RNH1, RNMT, RNPEP, RNPS1, RO60, ROBO1, ROCK1, ROCK2, ROMO1, RPA3, RPL10, RPL11, RPL15, RPL17-C18orf32, RPL18, RPL18A, RPL19, RPL21, RPL22, RPL22L1, RPL23, RPL24, RPL26, RPL26L1, RPL27, RPL27A, RPL28, RPL29, RPL3, RPL30, RPL31, RPL32, RPL34, RPL35, RPL36A-HNRNPH2, RPL36AL, RPL37, RPL37A, RPL38, RPL39, RPL4, RPL5, RPL6, RPL7, RPL7L1, RPL8, RPLP0, RPLP2, RPN1, RPS11, RPS12, RPS13, RPS15, RPS16, RPS17, RPS18, RPS2, RPS20, RPS21, RPS23, RPS25, RPS27A, RPS28, RPS3A, RPS4X, RPS5, RPS6, RPS8, RPS9, RPSA, RRAGC, RRAS, RRBP1, RSF1, RSL1D1, RSL24D1, RSRC2, RSU1, RTF1, RTN4, RTRAF, RUSC2, RWDD1, RYK, S100A10, S100A11, S100A2, S100A4, S100A6, SAFB, SAMD4A, SAMD9, SAP18, SAP30L, SAR1A, SARAF, SARS1, SASH1, SAT1, SBNO1, SC5D, SCAF11, SCAMP1, SCAND1, SCARB2, SCD, SCFD1, SCOC, SCP2, SDC2, SDCBP, SDF2, SDF4, SDHC, SDHD, SEC11A, SEC11C, SEC13, SEC22B, SEC23A, SEC24D, SEC31A, SEC61A1, SEC61B, SEC61G, SEC62, SEC63, SEL1L, SELENOF, SELENOH, SELENOM, SELENOS, SELENOT, SELENOW, SEMA3C, SENP6, SEPTIN11, SEPTIN2, SEPTIN7, SEPTIN9, SERBP1, SERF2, SERINC1, SERINC3, SERP1, SERPINB6, SERPINE1, SERPINE2, SERPINH1, SERTAD1, SERTAD3, SESTD1, SETD2, SETX, SF3A3, SF3B1, SF3B2, SF3B6, SFPQ, SFRP1, SFRP2, SFRP4, SFT2D1, SGCE, SH3BGR, SH3BGRL3, SH3GLB1, SHISA4, SHISA5, SHOC2, SHOX2, SIPA1L1, SIX3, SKA2, SKIC3, SKIL, SKP1, SLC10A3, SLC16A3, SLC25A1, SLC25A17, SLC25A3, SLC25A4, SLC25A5, SLC30A7, SLC30A9, SLC33A2, SLC38A2, SLC39A7, SLC3A2, SLC40A1, SLC4A7, SLC71A2, SLIRP, SLK, SLMAP, SMAD7, SMAD9, SMAP1, SMAP2, SMARCA2, SMARCA4, SMARCA5, SMARCD3, SMARCE1, SMC1A, SMC2, SMC3, SMC6, SMCHD1, SMDT1, SMIM14, SMIM15, SMIM19, SMIM7, SMS, SMTN, SNF8, SNRNP200, SNRNP25, SNRNP70, SNRPC, SNRPD1, SNRPD2, SNRPE, SNRPF, SNTB2, SNU13, SNW1, SNX14, SNX18, SNX2, SNX3, SNX6, SNX9, SOD1, SOD2, SON, SPAG8, SPAG9, SPARC, SPATS2L, SPCS1, SPCS2, SPCS3, SPON2, SPPL2A, SPRED1, SPTBN1, SQLE, SQSTM1, SRGAP1, SRI, SRP14, SRP19, SRP72, SRP9, SRPK1, SRPRA, SRRM1, SRRM2, SRSF10, SRSF11, SRSF3, SRSF4, SRSF6, SRSF7, SRXN1, SS18L2, SSB, SSPN, SSR1, SSR2, SSR3, SSR4, SSRP1, ST13, ST6GALNAC4, ST8SIA1, STAG2, STAM2, STARD4, STAT1, STAT3, STAU1, STEAP1, STK17A, STK25, STK3, STK38L, STOM, STOML2, STPG4, STRAP, STRN3, STT3B, STUB1, STX11, STX12, STX8, SUCLG1, SUCLG2, SUGT1, SUMF1, SUMO1, SUMO2, SUPT4H1, SURF4, SVEP1, SWI5, SYAP1, SYF2, SYNCRIP, SYNPO2, SYPL1, SYS1, SZRD1, TAB2, TAF10, TAF1D, TAGLN, TALDO1, TARS1, TASOR, TAX1BP1, TAX1BP3, TBC1D20, TBC1D23, TBC1D9B, TBCA, TCEA1, TCEA2, TCEA3, TCF25, TCP1, TEAD1, TENT5A, TERF2IP, TFG, TFPI2, TGFB2, TGFBR2, TGIF1, TGIF2-RAB5IF, THBS1, THOC2, THOC7, THRAP3, THYN1, TIA1, TIAL1, TIMM17B, TIMM8B, TIMP1, TIPARP, TJP1, TKT, TLE1, TLE5, TLK1, TLN1, TM2D1, TM2D2, TM9SF2, TM9SF3, TMA7, TMBIM6, TMCO1, TMED10, TMED3, TMED4, TMED5, TMED7, TMEM106B, TMEM106C, TMEM129, TMEM147, TMEM160, TMEM165, TMEM200A, TMEM205, TMEM208, TMEM223, TMEM248, TMEM263, TMEM41B, TMEM45A, TMEM47, TMEM50A, TMEM50B, TMEM59, TMEM59L, TMEM60, TMEM65, TMEM70, TMEM98, TMEM9B, TMF1, TMOD3, TMSB10, TMSB4X, TMX1, TNC, TNFAIP3, TNFSF12, TNIP1, TNPO1, TNS1, TOB2, TOMM20, TOMM7, TOP1, TOP2B, TOPORS, TOR1AIP2, TP53INP1, TPD52L2, TPI1, TPM1, TPM3, TPM4, TPP1, TPR, TPRG1L, TPT1, TRA2B, TRAM1, TRAPPC3, TRAPPC4, TRAPPC5, TRIM22, TRIM25, TRIM28, TRIM8, TRIO, TRIP11, TRIP12, TRIP6, TRIR, TRMT112, TRMT1L, TSKU, TSLIG3A, TSPAN3, TSPAN31, TSPAN6, TSPO, TSR3, TTC14, TTC3, TTLL7, TUBA1B, TUBB, TUBB2B, TUBB6, TUSC3, TXNDC15, TXNDC17, TXNDC5, TXNDC9, TXNIP, TXNL1, TXNL4A, TXNRD1, U2SURP, UAP1, UBA1, UBAP2, UBAP2L, UBB, UBC, UBE2A, UBE2B, UBE2D2, UBE2D3, UBE2H, UBE2K, UBE2L6, UBE2M, UBE2NL, UBE2Q1, UBE2R2, UBE2S, UBE2V1, UBE2W, UBE3A, UBL5, UBQLN1, UBXN1, UBXN2A, UBXN4, UCHL1, UCHL5, UCK2, UFC1, UGP2, UNC50, UQCC3, UQCR10, UQCRC1, UQCRC2, UQCRFS1, UQCRQ, URI1, UROD, USO1, USP1, USP14, USP15, USP16, USP18, USP47, USP53, USP8, USP9X, UTRN, VAMP5, VAPA, VAPB, VASN, VASP, VAT1, VBP1, VCAN, VCL, VCP, VDAC1, VDAC2, VDAC3, VEGFC, VEZF1, VGLL3, VIM, VIRMA, VKORC1, VKORC1L1, VLDLR, VMP1, VPS25, VPS26A, VPS28, VPS29, VPS35, VPS36, VPS4B, VPS51, VSTM4, VTI1B, WAC, WAPL, WARS1, WASF2, WASHC3, WASHC4, WASL, WBP1L, WBP4, WDR1, WDR45, WDR82, WDR83OS, WFDC1, WNT5B, WSB1, WTAP, WWTR1, XBP1, XPC, XPO1, XPO4, XRN2, XTBD1, YAP1, YBX1, YBX3, YES1, YIF1A, YIPF2, YIPF3, YIPF4, YIPF5, YKT6, YPEL3, YTHDC1, YTHDF2, YWHAB, YWHAH, YWHAQ, YWHAZ, YY1, ZBTB1, ZC2HC1A, ZC3H13, ZC3H15, ZC3HAV1, ZCCHC24, ZCRB1, ZDHHC20, ZEB2, ZER1, ZFAND5, ZFAND6, ZFP36, ZFP36L1, ZFR, ZMAT3, ZMIZ1, ZMYND11, ZNF148, ZNF277, ZNF292, ZNF511, ZNF644, ZNF664, ZNFX1, ZNHIT1, ZNHIT6, ZRANB2, ZYX
